Gene lists read by software from the paper's tables and supplementary files (Rummagene). Names were converted to human gene symbols, whatever the organism studied; row order is not kept.

Genes (15): PSMD1, RPS13, RPS15, RPS16, RPS17, RPS19, RPS20, RPS21, RPS23, RPS24, RPS25, RPS26, RPS27, RPS28, RPS5
Column: ijerph-19-08652.nxml--ID

Paper: PMC9319694
